Gene lists read by software from the paper's tables and supplementary files (Rummagene). Names were converted to human gene symbols, whatever the organism studied; row order is not kept.

Genes (20): APBA1, COPS6, DIAPH2, EXO1, FRYL, GADL1, GRIK2, INPP5E, ISL2, MCF2, MUC6, NEB, OIP5, PCDHA4, PIWIL3, SMARCB1, SPATS2L, TMEM161B, TRAPPC9, ZNF678
Column: 12885_2019_6044_MOESM1_ESM.xlsx-Table_S4-Unnamed_13
Caption: patients had tumors in their cerebellum and were infants or of early childhood age (3–**1**)  Supplementary figures. (XLSX 672 kb)

Genes (812): ABCC1, ABCE1, ACAA2, ACBD7, ACTA2, ACTB, ACTG1, ACTR3, ADAM17, ADAMTS1, ADAMTS7, ADGRA3, ADM, AGBL5, AGTRAP, AHCY, AHNAK, AIDA, AJUBA, ALCAM, ALDH7A1, ALOX5AP, AMOTL2, ANKRD11, ANO6, ANP32B, ANTXR1, ANXA1, ANXA11, ANXA5, APEX1, APOC1, APOC2, ARHGDIA, ARHGDIB, ARHGEF10, ARID1A, ARID5B, ARL13B, ARL4C, ARMCX6, ASAP1, ASF1B, ATF5, ATG10, ATP11C, ATP5F1E, ATP5MC2, ATP5ME, ATP5MF, ATP6V0E1, AURKB, B4GALT1, BAZ1A, BCAM, BCAS4, BCL2L12, BCL2L2-PABPN1, BCL7C, BDH2, BEST1, BHLHE40, BLVRB, BMP4, BMP7, BMPR1A, BNIP3, BRD7, BTF3, BTG2, BTG3, BUB1B, C19orf53, C1QA, C1QB, C1QC, C1QL1, C1R, C1RL, C4orf46, C5orf15, CA12, CA14, CACHD1, CALCOCO2, CALCRL, CALD1, CALML4, CALR, CALU, CAPNS1, CAPZA1, CASP7, CAST, CAVIN1, CCDC102A, CCDC14, CCDC34, CCDC40, CCDC59, CCDC6, CCDC86, CCL2, CCN1, CCN2, CCN3, CCNA2, CCNB1, CCNB2, CCND1, CCNG1, CCNL1, CD163, CD276, CD44, CD55, CD58, CD68, CD74, CDC20, CDC26, CDC42, CDCA4, CDCA7, CDH2, CDH3, CDK1, CDK2, CDK5RAP2, CDK7, CDKN1A, CDO1, CDT1, CDV3, CEBPD, CENPF, CEP83, CERS2, CFAP20, CFAP276, CHAF1A, CHRAC1, CHST14, CIB1, CIMIP2A, CKAP4, CLDN3, CLIC1, CLINT1, CMTR2, CNKSR3, CNN1, CNN2, CNN3, COL11A1, COL26A1, COL4A1, COL6A2, COL9A2, COX6A1, CRABP1, CRISPLD1, CRTAP, CRYZ, CSNK2B, CTNNA1, CTNNAL1, CTSC, CTSH, CTXN1, CUX2, CWC22, CYB5B, CYBRD1, DAB2, DAD1, DAP, DDB2, DHFR, DHRS4, DHX32, DISP1, DLGAP5, DNAJC10, DNAJC15, DNAJC25-GNG10, DNALI1, DNMBP, DNPH1, DOCK1, DPCD, DRC11, DSP, DUSP6, DYNC1I2, DYNC2I1, DYNC2I2, ECEL1, ECT2, EEF1A1, EEF1B2, EEF1G, EFEMP1, EIF2S2, EIF3E, EIF3F, EIF4A1, EIF4B, EIF4EBP1, EIF4EBP3, EIF5B, EML4, EMP1, ENAH, ENOSF1, ENTREP1, EPB41L2, EPCAM, EPHB4, ERBB2, ERBIN, ERF, ESF1, EVI2B, EZH2, EZR, F2R, FABP5, FAM114A1, FAM133B, FBL, FBLN5, FBN1, FBXL7, FCER1G, FCGR3A, FGFBP3, FJX1, FKBP10, FKBP1A, FLNA, FLRT3, FN1, FNDC3B, FOXJ1, FOXM1, FOXO1, FPR1, FRMD4B, FSTL1, FTH1, FTL, FUCA2, FUOM, FZD1, FZD2, FZD3, FZD6, FZD8, G6PC3, GAB2, GABARAP, GADD45B, GALNT1, GALNT10, GALNT2, GAS1, GATAD1, GCC2, GCSH, GEM, GJA1, GLB1, GLB1L2, GLMP, GNG10, GNG5, GOLGA4, GPC3, GPC4, GPNMB, GPX1, GPX8, GRN, GSTK1, GSTP1, GYPC, H1-2, H2BC12, H2BC4, H3-3A, HDAC1, HES1, HEXB, HK2, HLA-DMA, HMG20B, HMGB1, HMGB2, HMGN1, HMGN2, HMGN3, HMGN5, HMOX1, HNRNPA1, HNRNPA3, HNRNPC, HNRNPK, HPS3, HSD17B11, HSD17B14, HSP90B1, HSPB1, HSPG2, ICAM1, ID1, ID3, IDH1, IER3, IER5L, IFI30, IFITM3, IFT22, IFT74, IFT80, IFTAP, IGF2BP2, IGFBP3, IGFBP5, IKBIP, IL13RA1, IL17RD, IL4I1, IMPDH2, INO80B, INPPL1, IPO4, IPO7, IQGAP1, IQGAP2, ISOC2, ISYNA1, ITGB1, ITGB4, JPT2, JUNB, KAZALD1, KDELR1, KIF11, KIF20A, KIF20B, KIF2C, KLF6, KNOP1, KPNA2, KPNB1, KRT18, KRTCAP2, KXD1, LAMB2, LAPTM4B, LATS2, LCA5, LDHA, LDLRAD2, LIAT1, LIMS1, LITAF, LLPH, LMAN2, LOX, LOXL1, LRATD2, LSM12, LSM14A, LSR, LTBP1, LTBP2, LTBP3, LTO1, LTV1, LUM, LYAR, LYPLA2, MAFK, MAGOH, MAGT1, MALSU1, MAML2, MAP2K6, MAPKAPK3, MARVELD1, MCCC2, MCM3, MDK, MED25, MEIS2, MERTK, MEST, METTL9, MFAP2, MGME1, MIA2, MID1, MIX23, MKI67, MMP15, MNS1, MOB3A, MORF4L1, MOV10, MRC2, MSI1, MSRB3, MSX2, MTHFD1, MTHFD2, MTX1, MXD3, MYADM, MYBL2, MYC, MYCL, MYL12A, MYL5, MYL9, MYO1C, MYO1E, MYOF, NACA, NAP1L1, NDC80, NDNF, NDUFA3, NDUFAF2, NECAB2, NECTIN2, NEDD1, NEK6, NEMP1, NFATC4, NFKB2, NHSL3, NIFK, NMB, NME1-NME2, NME2, NME4, NOB1, NOG, NONO, NOP10, NOP53, NOTCH2, NOTCH3, NPC2, NPM1, NPM3, NSA2, NT5DC2, NTN1, NUAK2, NUDT4, NUSAP1, NXN, OCIAD2, OCLN, OFD1, OST4, OSTC, OTX2, OXA1L, PA2G4, PABPC1, PAICS, PAIP1, PAK2, PALLD, PALMD, PALS1, PARD3, PARVA, PBDC1, PBK, PBX2, PBX3, PCBD1, PCDH7, PCDH8, PCDHB2, PCLAF, PDCL3, PDGFD, PDIA3, PDIA4, PDLIM5, PDLIM7, PDPN, PDZD11, PET100, PFN1, PGAM1, PGD, PGLS, PGRMC1, PHACTR2, PHACTR4, PHB1, PHC1, PHYKPL, PIERCE1, PIM1, PIPOX, PLAC9, PLAGL1, PLAGL2, PLAU, PLAUR, PLBD1, PLEKHA4, PLEKHG1, PLEKHG2, PLIN2, PLIN3, PLK1, PLP2, PLPP5, PLSCR3, PLTP, PLVAP, PLXNC1, PMP22, PNISR, PNN, PNRC2, POLR2J, POLR2L, PON2, PPIA, PPIB, PPIG, PPP1R11, PPP1R14B, PRELID1, PRICKLE3, PRKCSH, PROS1, PRR11, PRR13, PRRX1, PSENEN, PSMC1, PSME2, PTBP1, PTMA, PTP4A3, PTRHD1, PTTG1, PUM3, PXDC1, PXDN, PYGL, QARS1, RAB13, RAB31, RAB34, RACK1, RAD50, RAI14, RALBP1, RAMAC, RAP1B, RAVER1, RAVER2, RBBP4, RBBP6, RBBP8, RBM25, RBMS1, RBMX, RBP7, RCN1, RDX, REST, RFLNB, RFX2, RGS2, RHEB, RHNO1, RHOC, RHOG, RHOQ, RILPL2, RNASE1, RNASEK, RNF5, ROMO1, RRAS, RRBP1, RSL1D1, RSU1, RTRAF, RWDD4, S100A10, S100A11, S100A4, S100A9, SAMD5, SASH1, SAT1, SAXO6, SCAMP2, SDC2, SDK1, SELENON, SEMA5A, SEPTIN10, SERBP1, SF3B4, SH3BGRL3, SH3BP4, SHB, SHC1, SHISA5, SIGMAR1, SINHCAF, SIX5, SLC13A4, SLC16A3, SLC16A6, SLC16A9, SLC25A24, SLC25A33, SLC2A12, SLC35D2, SLC39A1, SLC4A2, SLC50A1, SLC66A3, SLFN11, SLITRK5, SMAD3, SMAD6, SMAGP, SMARCC1, SMARCE1, SMC3, SMC4, SMIM3, SMIM30, SMS, SNX22, SNX5, SNX6, SNX7, SOCS3, SORBS3, SOX2, SOX4, SPA17, SPATC1L, SPI1, SPP1, SPRY1, SREBF1, SREK1IP1, SRGN, SRRM1, SS18, SSB, SSBP3, SSBP4, ST8SIA2, ST8SIA4, STAT6, STMP1, STOX1, SUCLG2, SUMO2, SYDE1, SYT17, SZRD1, TAB2, TAGLN, TAGLN2, TBCA, TCEA1, TCEAL8, TCEAL9, TCF3, TCF7L1, TCF7L2, TCTN1, TDG, TEAD1, TEAD2, TENM2, TENM3, TGFB1I1, TGFB2, TGIF2, THBS1, THBS3, TIMM8B, TIMP1, TIMP3, TM4SF1, TM7SF2, TMA7, TMCO1, TMEM106C, TMEM123, TMEM150A, TMEM176B, TMEM179B, TMEM185B, TMEM230, TMEM231, TMEM35B, TMEM98, TMSB10, TNFRSF10B, TNFRSF11B, TNFRSF12A, TNFRSF19, TNNT1, TOB1, TOM1L1, TOMM5, TOMM6, TOP2A, TP53, TP53I13, TP53I3, TPD52L1, TPM1, TPM2, TPM3, TPP1, TPT1, TPX2, TRAM1, TRIM59, TRIP10, TRIP6, TRMT112, TSPAN6, TTC14, TTC8, TUBA1C, TUBB, TUBB6, TUBG1, TWF1, TWIST1, TWSG1, TXN, TXNDC12, TYMS, TYROBP, UACA, UBA52, UBE2C, UBE2S, UBXN11, UCP2, UNC93B1, UNG, UPF3A, VASP, VAT1, VCAN, VCL, VDAC2, VEGFA, VGLL4, VIM, VMP1, VSIG4, WASF2, WBP1, WDR43, WIF1, WLS, WNK1, WSB1, WTIP, WWC1, WWTR1, XPOT, XPR1, YAP1, YBX1, YBX3, ZCCHC7, ZCCHC9, ZCRB1, ZDHHC12, ZFP36, ZFP36L1, ZFP36L2, ZMAT1, ZNF106, ZNF146, ZNF185, ZNF22, ZNF260, ZNF362, ZNF43, ZNF503, ZNF83, ZNF93
Column: 12885_2019_6044_MOESM1_ESM.xlsx-Table_S5-Table_S5_897_significantly_up-regulated_genes_in_AT_RT_P_compared_to_control_C_log2_FC_1_Mean_P_0_5_Mean_C_0_5_pval_0_05
Caption: patients had tumors in their cerebellum and were infants or of early childhood age (3–**1**)  Supplementary figures. (XLSX 672 kb)

Genes (816): ABCC1, ABCE1, ACAA2, ACBD7, ACTA2, ACTB, ACTG1, ACTR3, ADAM17, ADAMTS1, ADAMTS7, ADGRA3, ADM, AGBL5, AGTRAP, AHCY, AHNAK, AIDA, AJUBA, ALCAM, ALDH7A1, ALOX5AP, AMOTL2, ANKRD11, ANO6, ANP32B, ANTXR1, ANXA1, ANXA11, ANXA5, APEX1, APOC1, APOC2, APOC4, ARHGDIA, ARHGDIB, ARHGEF10, ARID1A, ARID5B, ARL13B, ARL4C, ARMCX6, ASAP1, ASF1B, ATF5, ATG10, ATP11C, ATP5F1E, ATP5MC2, ATP5ME, ATP5MF, ATP6V0E1, AURKB, B4GALT1, BACC1, BAZ1A, BCAM, BCAS4, BCL2L12, BCL2L2-PABPN1, BCL7C, BDH2, BEST1, BHLHE40, BLVRB, BMP4, BMP7, BMPR1A, BNIP3, BRD7, BTF3, BTG2, BTG3, BUB1B, C19orf53, C1QA, C1QB, C1QC, C1QL1, C1R, C1RL, C4orf46, C5orf15, CA12, CA14, CACHD1, CALCOCO2, CALCRL, CALD1, CALML4, CALR, CALU, CAPNS1, CAPZA1, CASP7, CAST, CAVIN1, CCDC102A, CCDC14, CCDC34, CCDC40, CCDC59, CCDC6, CCDC86, CCL2, CCN1, CCN2, CCNA2, CCNB1, CCNB2, CCND1, CCNG1, CCNL1, CD163, CD276, CD44, CD55, CD58, CD68, CD74, CDC20, CDC26, CDC42, CDCA4, CDCA7, CDH2, CDH3, CDK1, CDK2, CDK5RAP2, CDK7, CDKN1A, CDO1, CDT1, CDV3, CEBPD, CENPF, CEP83, CERS2, CFAP20, CFAP276, CHAF1A, CHRAC1, CHST14, CIB1, CIMIP2A, CKAP4, CLDN3, CLIC1, CLINT1, CMTR2, CNKSR3, CNN1, CNN2, CNN3, COL11A1, COL26A1, COL4A1, COL6A2, COL9A2, COX6A1, CRABP1, CRISPLD1, CRTAP, CRYZ, CSNK2B, CTNNA1, CTNNAL1, CTSC, CTSH, CTXN1, CUX2, CWC22, CYB5B, CYBRD1, DAB2, DAD1, DAP, DDB2, DHFR, DHRS4, DHX32, DISP1, DLGAP5, DNAJC10, DNAJC15, DNAJC25-GNG10, DNALI1, DNMBP, DNPH1, DOCK1, DPCD, DRC11, DSP, DUSP14, DUSP6, DYNC1I2, DYNC2I1, DYNC2I2, ECEL1, ECT2, EEF1A1, EEF1B2, EEF1G, EFEMP1, EIF2S2, EIF3E, EIF3F, EIF4A1, EIF4B, EIF4EBP1, EIF4EBP3, EIF5B, EML4, EMP1, ENAH, ENOSF1, ENTREP1, EPB41L2, EPCAM, EPHB4, ERBB2, ERBIN, ERF, ESF1, EVI2B, EZH2, EZR, F2R, F8A1, FABP5, FAM114A1, FAM133B, FBL, FBLN5, FBN1, FBXL7, FCER1G, FCGR3A, FGFBP3, FJX1, FKBP10, FKBP1A, FLNA, FLRT3, FN1, FNDC3B, FOXJ1, FOXM1, FOXO1, FPR1, FRMD4B, FSTL1, FTH1, FTL, FUCA2, FUOM, FZD1, FZD2, FZD3, FZD6, FZD8, G6PC3, GAB2, GABARAP, GADD45B, GALNT1, GALNT10, GALNT2, GAS1, GATAD1, GATC, GCC2, GCSH, GEM, GJA1, GLB1, GLB1L2, GLMP, GNG10, GNG5, GOLGA4, GPC3, GPC4, GPNMB, GPX1, GPX8, GRN, GSTK1, GSTP1, GYPC, H1-2, H2AC8, H2BC12, H3-3A, HDAC1, HES1, HEXB, HK2, HLA-DMA, HMG20B, HMGB1, HMGB2, HMGN1, HMGN2, HMGN3, HMGN5, HMOX1, HNRNPA1, HNRNPA3, HNRNPC, HNRNPK, HPS3, HSD17B11, HSD17B14, HSP90B1, HSPB1, HSPG2, ICAM1, ID1, ID3, IDH1, IER3, IER5L, IFI30, IFITM3, IFT22, IFT74, IFT80, IFTAP, IGF2BP2, IGFBP3, IGFBP5, IKBIP, IL13RA1, IL17RD, IL4I1, IMPDH2, INO80B, INPPL1, IPO4, IPO7, IQGAP1, IQGAP2, ISOC2, ISYNA1, ITGB1, ITGB4, JUNB, KAZALD1, KDELR1, KIF11, KIF20A, KIF20B, KIF2C, KLF6, KNOP1, KPNA2, KPNB1, KRT18, KRTCAP2, KXD1, LAMB2, LAPTM4B, LATS2, LCA5, LDHA, LDLRAD2, LIAT1, LIMS1, LITAF, LLPH, LMAN2, LOX, LOXL1, LRATD2, LSM12, LSM14A, LSR, LTBP1, LTBP2, LTBP3, LTO1, LTV1, LUM, LYAR, LYPLA2, MAFK, MAGOH, MAGT1, MALSU1, MAML2, MAP2K6, MAPKAPK3, MARVELD1, MCCC2, MCM3, MDK, MED25, MEIS2, MERTK, MEST, METTL9, MFAP2, MGME1, MIA2, MID1, MIX23, MKI67, MMP15, MNS1, MOB3A, MORF4L1, MOV10, MRC2, MSI1, MSRB3, MSX2, MTHFD1, MTHFD2, MTX1, MXD3, MYADM, MYBL2, MYC, MYCL, MYL12A, MYL5, MYL9, MYO1C, MYO1E, MYOF, NACA, NAP1L1, NBPF14, NDC80, NDNF, NDUFA3, NDUFA7, NDUFAF2, NECAB2, NECTIN2, NEDD1, NEK6, NEMP1, NFATC4, NFKB2, NHSL3, NIFK, NMB, NME1-NME2, NME2, NME4, NOB1, NOG, NONO, NOP10, NOP53, NOTCH2, NOTCH3, NPC2, NPM1, NPM3, NSA2, NT5DC2, NTN1, NUAK2, NUDT4, NUSAP1, NXN, OCIAD2, OCLN, OFD1, ORAI1, OST4, OSTC, OTX2, OXA1L, PA2G4, PABPC1, PAICS, PAIP1, PAK2, PALLD, PALMD, PALS1, PARD3, PARVA, PBDC1, PBK, PBX2, PBX3, PCBD1, PCDH7, PCDH8, PCDHB2, PCLAF, PDCL3, PDGFD, PDIA3, PDIA4, PDLIM5, PDLIM7, PDPN, PDZD11, PET100, PFN1, PGAM1, PGD, PGLS, PGRMC1, PHACTR2, PHACTR4, PHB1, PHC1, PHYKPL, PIERCE1, PIM1, PIPOX, PLAC9, PLAGL1, PLAGL2, PLAU, PLAUR, PLBD1, PLEKHA4, PLEKHG1, PLEKHG2, PLIN2, PLIN3, PLK1, PLP2, PLPP5, PLSCR3, PLTP, PLVAP, PLXNC1, PMP22, PNISR, PNN, PNRC2, POLR2J, POLR2L, POM121C, PON2, PPIA, PPIB, PPIG, PPP1R11, PPP1R14B, PRELID1, PRICKLE3, PRKCSH, PROS1, PRR11, PRR13, PRRX1, PSENEN, PSMC1, PSME2, PTBP1, PTMA, PTP4A3, PTRHD1, PTTG1, PUM3, PXDC1, PXDN, PYGL, RAB13, RAB31, RAB34, RACK1, RAD50, RAI14, RALBP1, RAMAC, RAP1B, RAVER1, RAVER2, RBBP4, RBBP6, RBBP8, RBM25, RBM8A, RBMS1, RBMX, RBP7, RCN1, RDX, REST, RFLNB, RFX2, RGS2, RHEB, RHNO1, RHOC, RHOG, RHOQ, RILPL2, RNASE1, RNASEK, RNF5, ROMO1, RRAS, RRBP1, RSL1D1, RSU1, RTRAF, RWDD4, S100A10, S100A11, S100A4, S100A9, SAMD5, SASH1, SAT1, SAXO6, SCAMP2, SDC2, SDK1, SELENON, SEMA5A, SERBP1, SF3B4, SH3BGRL3, SH3BP4, SHB, SHC1, SHISA5, SIGMAR1, SINHCAF, SIX5, SLC13A4, SLC16A3, SLC16A6, SLC16A9, SLC25A24, SLC25A33, SLC2A12, SLC35D2, SLC39A1, SLC4A2, SLC50A1, SLC66A3, SLFN11, SLITRK5, SMAD3, SMAD6, SMAGP, SMARCC1, SMARCE1, SMC3, SMC4, SMIM3, SMS, SNX22, SNX5, SNX6, SNX7, SOCS3, SORBS3, SOX2, SOX4, SPA17, SPATC1L, SPI1, SPP1, SPRY1, SREBF1, SREK1IP1, SRGN, SRRM1, SS18, SSB, SSBP3, SSBP4, ST8SIA2, ST8SIA4, STAT6, STMP1, STOX1, SUCLG2, SUMO2, SYDE1, SYT17, SZRD1, TAB2, TAGLN, TAGLN2, TBCA, TCEA1, TCEAL8, TCEAL9, TCF3, TCF7L1, TCF7L2, TCTN1, TDG, TEAD1, TEAD2, TENM2, TGFB1I1, TGFB2, TGIF2, THBS1, THBS3, TIMM8B, TIMP1, TIMP3, TM4SF1, TM7SF2, TMA7, TMCO1, TMEM106C, TMEM123, TMEM150A, TMEM176B, TMEM179B, TMEM185B, TMEM230, TMEM231, TMEM35B, TMEM98, TMSB10, TNFRSF10B, TNFRSF11B, TNFRSF12A, TNFRSF19, TNNT1, TOB1, TOM1L1, TOMM5, TOMM6, TOP2A, TP53, TP53I13, TP53I3, TPD52L1, TPM1, TPM2, TPM3, TPP1, TPT1, TPX2, TRAM1, TRIM59, TRIP10, TRIP6, TRMT112, TSPAN6, TTC14, TTC8, TUBA1C, TUBB, TUBB6, TUBG1, TWF1, TWIST1, TWSG1, TXN, TXNDC12, TYMS, TYROBP, UACA, UBA52, UBE2C, UBE2S, UBXN11, UCP2, UNC93B1, UNG, UPF3A, VASP, VAT1, VCAN, VCL, VDAC2, VEGFA, VGLL4, VIM, VMP1, VSIG4, WASF2, WBP1, WDR43, WIF1, WLS, WNK1, WSB1, WTIP, WWC1, WWTR1, XPOT, XPR1, YAP1, YBX1, YBX3, ZCCHC7, ZCCHC9, ZCRB1, ZDHHC12, ZFP36, ZFP36L1, ZFP36L2, ZMAT1, ZNF106, ZNF146, ZNF185, ZNF22, ZNF260, ZNF362, ZNF43, ZNF503, ZNF83, ZNF93
Column: 12885_2019_6044_MOESM1_ESM.xlsx-Table_S5-Unnamed_1
Caption: patients had tumors in their cerebellum and were infants or of early childhood age (3–**1**)  Supplementary figures. (XLSX 672 kb)

Genes (469): ABLIM1, ABLIM3, ACHE, ACKR1, ADAM11, ADAM22, ADAP1, ADCY1, ADCYAP1R1, ADD2, AFAP1L2, AGAP2, AGT, ALDOC, AMIGO1, AMPH, ANGPTL2, ANK1, APBB1, AQP4, ARFGEF3, ARHGAP26, ARHGAP44, ARHGDIG, ARHGEF10L, ARHGEF25, ARRB1, ARVCF, ASPHD1, ASPNAT, ATL1, ATP1A1, ATP1A2, ATP1A3, ATP1B1, ATP2A3, ATP2B1, ATP2B2, ATP6V0B, ATP6V0E2, ATP6V1A, ATP6V1G2, B3GAT1, B4GALNT1, BAALC, BAIAP2, BARHL2, BCAN, BEX1, BEX5, BIN1, BRINP1, BRSK1, BTBD3, C14orf132, CA10, CA8, CACNA1A, CACNA1G, CACNG7, CADM3, CADM4, CADPS2, CALB1, CALM1, CAMK2B, CAMK2N2, CAMK4, CAMKK2, CBLN1, CBLN3, CCDC136, CCNG2, CCNI2, CCSAP, CD47, CDH22, CDKN2D, CELF3, CELF4, CEND1, CEP76, CERK, CHAD, CHGB, CKB, CLCN4, CLSTN3, CNRIP1, CNTN1, CNTN2, CNTNAP1, CPE, CPLX1, CPLX2, CRMP1, CRY2, CRYM, CSDC2, CTNND2, CXXC5, CYP26B1, DAB2IP, DACT1, DBNDD2, DCLK1, DEAF1, DIRAS1, DIRAS2, DISP2, DKK3, DLG4, DMTN, DNAJC12, DNAJC6, DNER, DNM1, DNM3, DPYSL2, DUSP5, DUSP8, DYNC1I1, EDIL3, EEF1A2, ELAVL3, ELMO1, ELOVL4, ENO2, EPB41L1, EPDR1, EPS8, ETV1, FAIM2, FAM131B, FAM222A, FAM234B, FAM241B, FBLL1, FBXL16, FBXO31, FBXO41, FEZ1, FGF1, FNDC5, FXYD6, GABARAPL2, GABBR1, GABRD, GALNT9, GAP43, GAS7, GFAP, GFOD2, GLUD2, GNB5, GNG13, GNG3, GNG4, GOLGA7B, GOT1, GPM6A, GPM6B, GPR162, GPR37L1, GPRC5C, GPRIN1, GRAMD1B, GRIA2, GRIK1, GRIK2, GRIK5, GRIN1, GRM1, GRM4, H2AC25, HAGH, HEPN1, HOPX, HPCA, HPCAL1, HPCAL4, IGSF21, IGSF8, IL16, INA, INPP4A, INPP5A, INSM1, INSYN1, IQSEC3, ITM2B, ITPKA, ITPR1, JPH4, KBTBD11, KCNC3, KCND2, KCND3, KCNIP4, KCNK1, KCNN1, KCNQ2, KCTD2, KIAA0408, KIAA0513, KIAA1549L, KIF1A, KIF3C, KIF5A, KIF5C, KIT, KLC1, KLC2, KLF13, L1CAM, LCAT, LMTK1, LPCAT4, LPL, LYSMD2, MADD, MAG, MAL2, MAP3K10, MAP3K5, MAP6D1, MAP7D2, MAPK4, MAPK8IP2, MAPK8IP3, MAPRE2, MAPRE3, MAPT, MAST1, MATCAP1, MBP, MDH1, MGAT3, MGAT5, MICAL2, MLC1, MMP24, MOAP1, MOBP, MPP3, MT3, MTCL1, MTCL2, MTCL3, MTSS1, MTURN, MTUS1, MYO5A, NAP1L2, NAP1L3, NAP1L5, NAPB, NCAM1, NCDN, NCS1, NDFIP1, NDRG2, NDRG3, NDRG4, NDUFA1, NDUFB2, NECAP1, NEFH, NEUROD1, NEUROD2, NHERF1, NHLH1, NIPAL3, NME3, NMNAT2, NPTX1, NPTXR, NR1D1, NRN1, NRXN1, NRXN2, NRXN3, NSF, NSG1, NSG2, NTM, OLFM1, OMG, PACSIN1, PAK1, PAK5, PARD6A, PCP2, PCP4L1, PDRG1, PDXP, PDZD4, PEA15, PGAM2, PHYHIP, PHYHIPL, PIANP, PISD, PITPNM3, PKIA, PKIB, PLCB4, PLP1, PODXL2, POLB, PPFIA3, PPFIA4, PPM1H, PPP1R1A, PPP1R1B, PPP2R2C, PPP2R5B, PPP3CA, PPP3CB, PPP3R1, PRKACB, PRKCB, PRKCZ, PRRT2, PTGDS, PTK2B, PVALB, PYGB, RAB15, RAB33A, RAB3A, RAB3C, RAB6B, RAC3, RAMP1, RAP1GAP2, RAP1GDS1, RASGEF1C, RBFOX3, RELN, RHBDL1, RIMS3, RIT2, RMND5A, RNF103-CHMP3, RNF144A, RNF187, ROGDI, RTN1, RTN4R, RUNDC3A, SAMD14, SBK1, SCAMP5, SCD5, SCG3, SCG5, SCGN, SCN1B, SCN2A, SCRG1, SCRN1, SEMA7A, SEPTIN3, SEPTIN4, SEZ6L, SEZ6L2, SFXN3, SH3BP1, SH3BP5, SH3GL2, SHF, SLC12A5, SLC17A7, SLC1A3, SLC1A6, SLC4A4, SLC6A1, SLC6A17, SLC8A2, SMARCB1, SMIM13, SNAP25, SNAP91, SNCA, SNCB, SNN, SPOCK1, SPOCK2, SPOCK3, SPRYD3, SPTBN2, SRGAP2B, SSTR2, STMN2, STMN3, STMN4, STX1A, STX1B, STXBP1, SULT4A1, SV2A, SYBU, SYN1, SYN2, SYNE1, SYNGR1, SYNGR3, SYNPR, SYP, SYT1, SYT13, SYT2, SYT4, SYT7, SYT9, TAGLN3, TBC1D9, TCEAL2, TCEAL5, TCEAL7, TEF, THRA, THY1, TIAM1, TIMP4, TLCD3B, TLCD4, TLE2, TLE5, TMCC2, TMEM130, TMEM145, TMEM14A, TMEM158, TMEM178A, TMEM200B, TMEM229B, TMEM240, TMEM266, TMEM35A, TMEM59L, TMEM63C, TMOD1, TPPP, TPRN, TRIM3, TRIM9, TSC22D3, TSPAN5, TSPAN7, TSPYL1, TTC9B, TUBA4A, TUBA8, TUBB4A, TYRO3, UBASH3B, UBE2QL1, UNC13A, VAMP2, VGF, VSNL1, WASF3, YWHAG, YWHAH, ZBTB18, ZCCHC12, ZIC4
Column: 12885_2019_6044_MOESM1_ESM.xlsx-Table_S6-Table_S6_523_significantly_down-regulated_genes_in_AT_RT_P_compared_to_control_C_log2_FC_-1_Mean_C_1_Mean_P_1_pval_0_001
Caption: patients had tumors in their cerebellum and were infants or of early childhood age (3–**1**)  Supplementary figures. (XLSX 672 kb)

Genes (475): ABLIM1, ABLIM3, ACHE, ACKR1, ADAM11, ADAM22, ADAP1, ADCY1, ADCYAP1R1, ADD2, AFAP1L2, AGAP2, AGT, ALDOC, AMIGO1, AMPH, ANGPTL2, ANK1, APBB1, AQP4, ARFGEF3, ARHGAP26, ARHGAP44, ARHGDIG, ARHGEF10L, ARHGEF25, ARRB1, ARVCF, ASPHD1, ASPNAT, ATL1, ATP1A1, ATP1A2, ATP1A3, ATP1B1, ATP2A3, ATP2B1, ATP2B2, ATP6V0B, ATP6V0E2, ATP6V1A, ATP6V1G2, B3GAT1, B4GALNT1, BAALC, BAIAP2, BARHL2, BCAN, BEX1, BEX5, BIN1, BRSK1, BTBD3, BTBD8, C14orf132, CA10, CA8, CACNA1A, CACNA1G, CACNG7, CADM3, CADM4, CADPS2, CALB1, CALM1, CAMK2B, CAMK2N2, CAMK4, CAMKK2, CBLN1, CBLN3, CCDC136, CCNG2, CCNI2, CCSAP, CD47, CDH22, CDKN2D, CELF3, CELF4, CEND1, CEP76, CERK, CHAD, CHGB, CKB, CLCN4, CLSTN3, CNRIP1, CNTN1, CNTN2, CNTNAP1, CPE, CPLX1, CPLX2, CRMP1, CRY2, CRYM, CSDC2, CTNND2, CXXC5, CYP26B1, DAB2IP, DACT1, DBNDD2, DCLK1, DEAF1, DIRAS1, DIRAS2, DISP2, DKK3, DLG4, DMTN, DNAJC12, DNAJC6, DNER, DNM1, DNM3, DPYSL2, DUSP5, DUSP8, DYNC1I1, DYNLL2, EDIL3, EEF1A2, ELAVL3, ELMO1, ELOVL4, ENO2, EPB41L1, EPDR1, EPS8, ETV1, FAIM2, FAM131B, FAM222A, FAM234B, FAM241B, FBLL1, FBXL16, FBXO31, FBXO41, FEZ1, FGF1, FNDC5, FRRS1L, FXYD1, FXYD6, GABARAPL2, GABBR1, GABRD, GALNT9, GAP43, GAS7, GFAP, GFOD2, GLUD2, GNB5, GNG13, GNG3, GNG4, GOLGA7B, GOT1, GPM6A, GPM6B, GPR162, GPR37L1, GPRC5C, GPRIN1, GRAMD1B, GRIA2, GRIK1, GRIK2, GRIK5, GRIN1, GRM1, GRM4, H2AC25, HAGH, HEPN1, HOPX, HPCA, HPCAL1, HPCAL4, IGSF21, IGSF8, IL16, INA, INPP4A, INPP5A, INSM1, INSYN1, IQSEC3, ITM2B, ITPKA, ITPR1, JPH4, KBTBD11, KCNC3, KCND2, KCND3, KCNIP4, KCNK1, KCNN1, KCNQ2, KCTD2, KIAA0408, KIAA0513, KIAA1549L, KIF1A, KIF3C, KIF5A, KIF5C, KIT, KLC1, KLC2, KLF13, L1CAM, LCAT, LMTK1, LPCAT4, LPL, LYSMD2, MADD, MAG, MAL2, MAP3K10, MAP3K5, MAP6D1, MAP7D2, MAPK4, MAPK8IP2, MAPK8IP3, MAPRE2, MAPRE3, MAPT, MAST1, MATCAP1, MBP, MDH1, MGAT3, MGAT5, MICAL2, MLC1, MMP24, MOAP1, MOBP, MPP3, MT3, MTCL1, MTCL2, MTCL3, MTSS1, MTURN, MTUS1, MYO5A, NAP1L2, NAP1L3, NAP1L5, NAPB, NCAM1, NCDN, NCS1, NDFIP1, NDRG2, NDRG3, NDRG4, NDUFA1, NDUFB2, NECAP1, NEFH, NEUROD1, NEUROD2, NHERF1, NHLH1, NIPAL3, NME3, NMNAT2, NPTX1, NPTXR, NR1D1, NRN1, NRXN1, NRXN2, NRXN3, NSF, NSG1, NSG2, NTM, OLFM1, OMG, PACSIN1, PAK1, PAK5, PARD6A, PCP2, PCP4L1, PDRG1, PDXP, PDZD4, PEA15, PGAM2, PHYHIP, PHYHIPL, PIANP, PISD, PITPNM3, PKIA, PKIB, PLCB4, PLP1, PODXL2, POLB, PPFIA3, PPFIA4, PPM1H, PPP1R1A, PPP1R1B, PPP2R2C, PPP2R5B, PPP3CA, PPP3CB, PPP3R1, PRKACB, PRKCB, PRKCZ, PRRT2, PTGDS, PTK2B, PVALB, PYGB, RAB15, RAB33A, RAB3A, RAB3C, RAB6B, RAC3, RAMP1, RAP1GAP2, RAP1GDS1, RASGEF1C, RBFOX3, RELN, RHBDL1, RIMS3, RIT2, RMND5A, RNF103-CHMP3, RNF144A, RNF187, ROGDI, RTN1, RTN4R, RUNDC3A, SAMD14, SBK1, SCAMP5, SCD5, SCG3, SCG5, SCGN, SCN1B, SCN2A, SCRG1, SCRN1, SEMA7A, SEZ6L, SEZ6L2, SFXN3, SH3BP1, SH3BP5, SH3GL2, SHF, SLC12A5, SLC17A7, SLC1A3, SLC1A6, SLC4A4, SLC6A1, SLC6A17, SLC8A2, SMARCB1, SMIM13, SNAP25, SNAP91, SNCA, SNCB, SNN, SPOCK1, SPOCK2, SPOCK3, SPON1, SPRYD3, SPTBN2, SRCIN1, SRGAP2, SRGAP2B, SSTR2, STMN2, STMN3, STMN4, STX1A, STX1B, STXBP1, SULT4A1, SV2A, SYBU, SYN1, SYN2, SYNE1, SYNGR1, SYNGR3, SYNPR, SYP, SYT1, SYT13, SYT2, SYT4, SYT7, SYT9, TAGLN3, TBC1D9, TCEAL2, TCEAL5, TCEAL6, TCEAL7, TEF, THRA, THY1, TIAM1, TIMP4, TLCD3B, TLCD4, TLE2, TLE5, TMCC2, TMEM130, TMEM145, TMEM14A, TMEM158, TMEM178A, TMEM200B, TMEM229B, TMEM240, TMEM266, TMEM35A, TMEM59L, TMEM63C, TMOD1, TPPP, TPRN, TRIM3, TRIM9, TSC22D3, TSPAN5, TSPAN7, TSPYL1, TTC9B, TUBA4A, TUBA8, TUBB3, TUBB4A, TYRO3, UBASH3B, UBE2QL1, UNC13A, VAMP2, VGF, VSNL1, WASF3, YWHAG, YWHAH, ZBTB18, ZCCHC12, ZIC4
Column: 12885_2019_6044_MOESM1_ESM.xlsx-Table_S6-Unnamed_1
Caption: patients had tumors in their cerebellum and were infants or of early childhood age (3–**1**)  Supplementary figures. (XLSX 672 kb)

Genes (259): ACTB, ACTG1, ADAM17, ADAMTS1, ADAMTS7, ALCAM, ANP32B, ANXA1, ANXA11, ANXA5, ASF1B, AURKB, BMP4, BMP7, BTF3, BUB1B, C1QA, C1QB, C1QC, C1QL1, CALR, CALU, CAPZA1, CCDC6, CCL2, CCN1, CCN2, CCNA2, CCNB1, CCNB2, CCND1, CD44, CD55, CD58, CD74, CDC20, CDC26, CDC42, CDH2, CDK1, CDK2, CDK5RAP2, CDK7, CDKN1A, CDT1, CEBPD, CENPF, CLIC1, COL11A1, COL26A1, COL4A1, COL6A2, COL9A2, COX6A1, CRISPLD1, CSNK2B, CTNNA1, CTSC, CTSH, DHFR, DLGAP5, DOCK1, DUSP6, DYNC1I2, EEF1A1, EEF1B2, EEF1G, EFEMP1, EIF3E, EIF3F, EIF4A1, EIF4B, ENAH, ERBB2, EZH2, EZR, F2R, FBL, FBLN5, FBN1, FCER1G, FCGR3A, FGFBP3, FLNA, FN1, FOXM1, FOXO1, FSTL1, FZD1, FZD2, FZD3, FZD6, FZD8, GAB2, GABARAP, GADD45B, GNG10, GNG5, GPC3, GPC4, GSTP1, H2AC8, H2BC12, H3-3A, HDAC1, HES1, HLA-DMA, HMG20B, HMGB1, HMGB2, HMGN1, HMGN2, HNRNPA1, HNRNPA3, HNRNPC, HNRNPK, HSP90B1, HSPG2, ICAM1, IFITM3, IGFBP3, IGFBP5, INPPL1, ITGB1, ITGB4, KAZALD1, KIF11, KIF20A, KIF2C, KPNA2, KPNB1, LAMB2, LDHA, LOX, LOXL1, LSM14A, LTBP1, LTBP2, LTBP3, LUM, LYPLA2, MAFK, MAP2K6, MAPKAPK3, MCM3, MDK, MED25, MERTK, MFAP2, MKI67, MMP15, MRC2, MYBL2, MYC, MYL12A, MYL5, MYL9, NACA, NAP1L1, NDC80, NECTIN2, NEDD1, NFKB2, NME2, NONO, NPM1, NTN1, NUSAP1, OFD1, ORAI1, PA2G4, PABPC1, PAICS, PAK2, PARVA, PBK, PCLAF, PDGFD, PDIA3, PFN1, PLAU, PLAUR, PLK1, PLXNC1, PPIA, PRKCSH, PROS1, PSMC1, PSME2, PTBP1, PTMA, PTTG1, PXDN, RACK1, RALBP1, RAP1B, RBBP4, RBMX, RDX, RHOC, RHOG, RRAS, RSL1D1, S100A10, S100A11, S100A4, S100A9, SDC2, SEMA5A, SERBP1, SHC1, SLC16A3, SMAD3, SMC3, SMC4, SOCS3, SPI1, SPP1, SREBF1, SRGN, SRRM1, ST8SIA2, ST8SIA4, SUMO2, TAB2, TAGLN2, TCEA1, TCF3, TCF7L1, TCF7L2, TGFB2, THBS1, THBS3, TIMP1, TIMP3, TMEM123, TOP2A, TP53, TPM3, TPT1, TPX2, TUBB, TUBG1, TXN, TYMS, TYROBP, UBA52, UBE2C, UBE2S, UCP2, UNC93B1, VASP, VCAN, VCL, VDAC2, VEGFA, WIF1, WSB1, YBX1
Column: 12885_2019_6044_MOESM1_ESM.xlsx-Table_S8-Unnamed_1
Caption: patients had tumors in their cerebellum and were infants or of early childhood age (3–**1**)  Supplementary figures. (XLSX 672 kb)

Paper: PMC6714307
